Gene lists read by software from the paper's tables and supplementary files (Rummagene). Names were converted to human gene symbols, whatever the organism studied; row order is not kept.

Genes (18): ESR1 TLR1 BID RUNX2 PTCH1 RXRB COL9A1 VDR IL15RA BMP2 COL11A2 COL6A1 GDF2 BMP4 COL6A6 ENPP1 IL17RC COL17A1
Column: 13018_2018_Article_1022.nxml--Gene
Caption: studies have reported multiple genes or loci linked to OPLL susceptibility [6, 7, 10–20, 27–3**4**]  Previously reported genes and microRNAs related to OPLLIL-1βIL17RCRXRBCOL11A2RUNX2NPPSESR1Rspo2PTCH1IL15RABMP9COL17A1VDRTGFβ3BMP4TGFβ1BMP2COL6A1BIDmiR-146amiR-149miR-196a2miR-499miR-10a-5pmiR-563miR-885-5pCOL6A6COL9A1TLR1

Paper: PMC6303868
